Gene lists read by software from the paper's tables and supplementary files (Rummagene). Names were converted to human gene symbols, whatever the organism studied; row order is not kept.

Genes (6): TBP, CALCOCO2, OPTN, NBR1, PINK1, TAX1BP1
Column: 12951_2022_Article_1338.nxml--Gene_names
Caption: transcribed to cDNA with HiScript II Q RT SuperMix for qPCR (+ gDNA wiper) (#R22**3**)  The list of QPCR primers used in this studyNDP52NBR1TAX1BP1OPTNp62PINK1TBP

Paper: PMC8934125
